Paper: PMC11625641
Source: Rummagene, which extracts columns of genes from supplementary tables. Genes are given as human symbols even where the study used another organism, and not in the table's order.

Column: ijn-19-13029.nxml-Table_1-Gene_Name
Genes (10): CSF2, CSF3, CXCL1, CXCL2, CXCL8, CYP1A1, IL1A, IL1B, TNFAIP3, ZC3H11A

Column: ijn-19-13029.nxml-Table_2-Gene_Name
Genes (8): DDX3X, HLA-A, KDM5B, KIAA1671, LPP, PIH1D1, PLEKHH2, PSME1
